Paper: PMC11226197
Source: Rummagene, which extracts columns of genes from supplementary tables. Genes are given as human symbols even where the study used another organism, and not in the table's order.

Column: fchem-12-1369745.nxml-TABLE_5-Compounds_number; fchem-12-1369745.nxml-TABLE_6-Compounds_number
Genes (8): C3, C12orf57, C9, C6, C4A, C5, C2, C7
